Gene lists read by software from the paper's tables and supplementary files (Rummagene). Names were converted to human gene symbols, whatever the organism studied; row order is not kept.

Genes (24): SENP8, UBL3, USP16, JOSD2, USP21, USP28, OTUD5, JOSD1, USP26, SENP1, USP54, UCHL5, USP2, OTUB1, UCHL3, OTUD4, OTUD1, USP5, UFSP1, UFSP2, USP9Y, UBL4A, UBTD1, USP9X
Column: SupplementaryFile1.docx-3-Gene_symbol

Paper: PMC13630518
